Source: Rummagene, which extracts columns of genes from supplementary tables. Genes are given as human symbols even where the study used another organism, and not in the table's order.

Genes (527): ABCC3, ABCC5, ABHD10, ABI1, ACAD9, ACE, ACER2, ADA, ADAM28, ADCY9, ADGRE1, ADGRF5, AFAP1, AGT, AGTPBP1, AIFM2, AIPL1, AKAP8, ALDH7A1, ALS2CL, AMBRA1, ANAPC1, ANO9, ANTXR1, ARHGEF40, ARID3C, ARL17A, ARRDC2, ASB1, ASB2, ASB9, ASIC4, ASPHD2, ATP1A4, ATXN7L3B, AVPR1A, B3GALT5, B4GALNT3, BAHCC1, BBS9, BCAR1, BHLHA15, BNIP3, BOD1, BRD3, BTRC, C19orf33, C1QA, C1QB, C1orf198, C22orf31, C4orf17, C8B, CA4, CACNA1H, CALCA, CALML3, CALML6, CALY, CANT1, CASP2, CBX4, CCDC183, CCDC7, CCNB2, CCNO, CCSER2, CD164, CD4, CDC73, CDH26, CDK10, CDKL2, CDRT4, CDX4, CELA2A, CENPI, CEP19, CERS6, CFDP1, CHD3, CHPT1, CHRM1, CHRNA9, CHST9, CIMAP3, CLCN1, CLDN10, CLIC6, CMA1, CNN1, CNPY2, COL16A1, COL9A1, COX6B2, COXFA4, CPA4, CPNE2, CRABP2, CRACD, CREB3L1, CRH, CRIP2, CRLF1, CRYBB3, CSNK1E, CTPS1, CTRB2, CTSL, CYP1A1, CYP1B1, CYP27B1, CYP2R1, CYP4X1, DBH, DEFB128, DGCR2, DHDH, DKK3, DLK2, DLL4, DLX1, DLX4, DMTN, DNA2, DNTTIP2, DOK2, DUS3L, DUSP16, DZIP1, EDAR, EDN2, EFNA5, EFR3A, EIF2AK4, EIF3G, ELAVL4, EMC3, EPB41L5, EPHB6, ESD, FAAH, FABP6, FAM110C, FAM124A, FAM86B2, FAN1, FANCC, FANCD2OS, FANCI, FBXO22, FCGR2A, FGF1, FGF11, FHAD1, FLVCR2, FNDC5, FOLH1, FOS, FOXH1, FOXI3, FREM2, FSCN1, FZD1, FZR1, GABRR2, GAL3ST2, GALNT9, GCLC, GDNF, GET1, GGACT, GKN1, GLI2, GNA15, GNAL, GOLPH3, GPC6, GPR132, GPR137B, GPR143, GPR4, GPR78, GRIA1, GRM4, GRM6, GSTM1, GSTM4, GSTM5, GSTT1, H2AB3, HAMP, HBA1, HDAC11, HELT, HELZ2, HHIPL1, HIF3A, HIP1, HLA-DQA1, HLA-DQB1, HLA-DRB5, HOXB8, HOXC4, HOXD11, HOXD13, HRH2, HS3ST4, ICE1, IFT22, IFT27, IGDCC4, IL38, IP6K3, IRGM, IRS1, IRS4, ITGAV, ITPR3, JAG2, JARID2, JPH3, KCNIP3, KCNJ11, KCNJ15, KCNJ5, KCNS2, KIAA0319, KICS2, KIF26B, KIT, KLF8, KLHDC7A, KLHDC7B, KLHL42, KLK10, KLK13, KRT7, KRT82, LAIR2, LARP1, LCK, LCN9, LDB2, LIG1, LILRA6, LIMS2, LPCAT1, LRIT2, LRIT3, LRRC18, LRRC3B, LRTM2, LRTM3, LSM14A, LYZL2, MAB21L4, MACROD2, MAGEB1, MAGEE1, MANEAL, MAPK8IP2, MARVELD2, MAST2, MC1R, MCL1, MCTP2, METAP1D, MEX3C, MFAP2, MIA3, MID2, MMP20, MOCS1, MRC2, MS4A5, MST1R, MUC20, MYCBP2, NACC2, NDST3, NDUFS8, NEK10, NELFCD, NEU2, NEXMIF, NFAM1, NFKBIZ, NKD1, NKX2-8, NLRP1, NLRP13, NMS, NOL4, NPAP1, NPRL3, NR2E1, NR4A1, NRARP, NTF3, NTN1, NUDT12, NUP58, NXPH2, OCRL, ONECUT3, OPTN, OSGIN2, OXR1, P2RY1, P2RY10, PA2G4, PADI2, PARVA, PCDHA11, PCDHA3, PCDHA4, PCDHB1, PCSK1N, PDE2A, PDE6B, PEX26, PEX5, PGCKA1, PGLYRP4, PHAX, PHF12, PHLDB1, PIK3AP1, PIK3R5, PILRA, PKDCC, PLA2G4B, PLAUR, PLCB2, PLCL2, PLET1, PLIN4, PLSCR4, PLTP, PM20D1, PNMA8B, POLB, POLR3E, POSTN, PPL, PPP2R5A, PRICKLE3, PRKAG2, PROSER2, PRR23A, PRR5L, PRRT2, PRSS12, PRSS16, PSMG4, PTPN3, PTPRE, PTPRS, PTPRT, PYCR3, PYDC2, QTGAL, RAB3IL1, RAB4A, RALBP1, RALY, RAP1GAP, RARG, RASA3, RASGRP4, RASSF2, RBFOX3, RCN1, REDIC1, RELA, RFC1, RGR, RHBDD1, RHOBTB3, RHOF, RHPN2, RIPPLY1, RNASE8, RNF128, RNF149, RNF181, RNF20, RNLS, RPL26, RPS15, RTL6, RUNX1T1, SCARF1, SCN2A, SCYL2, SDK1, SEC13, SEMA5A, SEMA6A, SF3B1, SGMS1, SH3GL2, SHH, SHOC1, SHROOM2, SIDT2, SIK1, SIRPA, SIRT5, SLAIN2, SLC10A6, SLC12A5, SLC1A7, SLC25A46, SLC2A4RG, SLC30A3, SLC6A1, SLC6A18, SLC6A9, SLC7A4, SLC9A4, SLCO4C1, SLCO5A1, SMAD3, SMAD7, SMC3, SNRPB, SNTB1, SNX30, SOS2, SOX2, SOX5, SPANXC, SPINK5, SPX, SRC, SRSF12, SSH1, STAM, STAMBP, STBD1, STOML2, STPG4, STRADA, STX18, STXBP6, SUSD6, SYNE3, SYNPO2L, TBCC, TBX10, TCAF1, TCF25, TCP11L1, TECPR1, TENT5A, TF, TFF1, TGFBRAP1, TM7SF2, TMC5, TMEM156, TMEM170A, TMEM176B, TMEM184B, TMEM59L, TMEM98, TMPRSS9, TNFRSF10B, TP53I11, TRAP1, TRDMT1, TRIB3, TRIM42, TRIM49D2, TRIM67, TRMT10B, TSKU, TSPAN7, TTC17, TTC7B, TTLL12, TUBG2, TXNDC2, UBAP2, UBTD1, UBXN2A, UCHL3, UCMA, UGCG, ULBP2, UPK1B, UPK3B, UQCC1, UST, VAMP7, VCX3A, VMA21, VWA1, WAPL, WBP1, WDFY2, WDR33, WDR5B, WFDC2, XKR7, XPO4, XXYLT1, ZEB2, ZFP1, ZIK1, ZKSCAN2, ZNF175, ZNF236, ZNF3, ZNF384, ZNF492, ZNF512B, ZNF534, ZNF592, ZNF665, ZNF670, ZNF707, ZNF84, ZSCAN10, ZSWIM4
Column: pone.0171112.s002.xls-727_FC15_p005_Age_Gen_Eth_Reg-Gene_symbol
Caption: methylated probesets between waterpipe smokers and nonsmokers were identified representing 673 unique genes (see **S1 Data File**)  727 differentially methylated probesets between waterpipe smokers and nonsmokers were identified representing 673 unique genes.(XLS)  Click here for additional data file

Paper: PMC5342191
